Paper: PMC7848191
Source: Rummagene, which extracts columns of genes from supplementary tables. Genes are given as human symbols even where the study used another organism, and not in the table's order.

Column: Table_2.docx-0-Meconium_blood
Caption: instance, meconium MPO was correlated with plasma TNF and adiponectin, haemoglobin, and hematocrit (see **Supplementary Table 2**)  Click here for additional data file
Genes (8): IL1B MPO NGF CXCL8 IL17A CCL2 CP TNF
